Gene lists read by software from the paper's tables and supplementary files (Rummagene). Names were converted to human gene symbols, whatever the organism studied; row order is not kept.

Genes (16): ACTN1 ARAF BMI1 CAV2 CCND1 CDK6 HMGB1 HOXB3 LASP1 LEF1 PIK3C2A PXN RICTOR SH3GL1 TET2 VOPP1
Column: or-47-05-08303.nxml--Gene_name
Caption: on the NF-κB and the Wnt/β-catenin pathways, which play crucial roles in osteosarcoma tumorigenesis (**Table II**)  Target genes of micro-RNA 218RTKsPLCy1ARAFPIK3C2ARICTORLaminin 5IntegrinCAV2ACTN1PXNLASP1SH3GL1FZLEF1SurvivinHMGB1ECOPIKKβCCND1TET2BMI1CDK6Robo1HOXB3

Paper: PMC8968766
